Paper: PMC11645149 (part 4 of 4)
Gene lists read by software from the paper's tables and supplementary files (Rummagene). Names were converted to human gene symbols, whatever the organism studied; row order is not kept.

Column: jci-134-170953-s120.xlsx-835-SCFD1
Genes (833): AAAS, AASDH, ABCE1, ABI1, ACAA1, ACACB, ACADM, ACADVL, ACE, ACOX1, ACSBG2, ACSL1, ACSL3, ACSL4, ACSL5, ACSL6, ACTA1, ACTA2, ACTB, ACTG1, ACTG2, ACTN1, ACTN4, ACTR2, ACVR1, ACVR1C, ACVR2B, ADA, ADAR, ADCY8, ADD2, AGA, AGT, AGTR1, AGXT2, AHCY, AHCYL1, AHR, AKT1, ALAS1, ALB, ALDH3A1, ALDH3A2, ALDOA, ALS2, ANAPC11, ANAPC4, ANGPTL4, ANK3, ANKRD45, ANOS1, ANPEP, ANXA2, ANXA5, AOC1, AP2A1, AP2M1, APBB1, APC, APOA1, APOA4, APOB, APOC2, APOE, APOL1, APP, AR, ARF6, ARFGAP1, ARG1, ARHGEF1, ARHGEF12, ARHGEF15, ARHGEF28, ARHGEF6, ARL2, ARPC1A, ARPC1B, ARPC3, ARPC5, ASB1, ASPN, ASS1, ATG12, ATG7, ATM, ATP5F1B, ATXN2, AVP, AZU1, B2M, B4GALT7, BBOX1, BDNF, BECN1, BGN, BIN1, BMP2, BPTF, BRCA1, BST2, BTRC, C5AR1, C8A, CA8, CALD1, CALM2, CAMK2A, CAMK2B, CAMP, CANT1, CAP1, CAPZB, CARM1, CASC3, CAT, CAV1, CBFB, CBL, CBLB, CCAR1, CCL2, CCL5, CCND1, CCT4, CCT8, CD28, CD2BP2, CD34, CD36, CD38, CD3G, CD44, CD55, CD59, CDA, CDC42, CDC5L, CDC73, CDH1, CDK1, CDKN1B, CDKN2A, CENPT, CEP290, CFTR, CGA, CGN, CHI3L1, CHRM2, CKB, CKM, CLIP2, CLTA, CLTC, CMPK2, CNN2, COL4A5, COMMD3-BMI1, COPB1, COX5A, COX8A, CPSF6, CPT1A, CPT1C, CPT2, CRAT, CREBBP, CRKL, CRP, CS, CST3, CTBP1, CTH, CTNNB1, CTNNBL1, CTNND1, CTSD, CTSL, CTSS, CTSZ, CTTN, CUL1, CUL7, CXCL1, CXCL10, CXCL12, CXCL8, CYCS, CYFIP1, CYP1A1, CYP1B1, DAB2, DBNL, DCTN1, DDOST, DDX5, DDX60, DECR1, DHX15, DHX16, DHX37, DHX9, DICER1, DLG1, DLG4, DMD, DNM1, DNM2, DNMT1, DOCK4, DPYSL2, DSE, DTX3L, DUT, DVL2, DYNC1H1, DYNLL1, DYNLL2, EDN1, EEA1, EEF1A1, EEF1G, EFNB1, EGF, EGFR, EGR1, EHHADH, EHMT2, EIF2AK2, EIF3L, EIF3M, EIF4A1, EIF4A3, EIF4E, EIF4G1, EIF4G3, EIF5B, ELANE, ELAVL1, ELAVL4, ENAH, ENO2, ENO3, EP300, EPHA4, EPHB3, EPRS1, EPS15, EPS8, ERBB2, ESR1, EXOC3, EXOC4, EXOC6, EXOC8, EZH2, EZR, F2, F2RL2, F5, FABP3, FASN, FAU, FBL, FBXO11, FBXO2, FCGR1A, FCGR2A, FGA, FGF2, FLNA, FLNB, FLNC, FN1, FNBP1, FOSL1, FOXP3, FRK, FSCN1, FSHB, FST, FTH1, FURIN, FUS, FYN, G6PD, GAB1, GAK, GAN, GAPDH, GAPVD1, GAR1, GATA3, GBE1, GBF1, GDI2, GGH, GIPC1, GLDC, GMPS, GNA14, GNAI3, GNL3, GNS, GOLGA4, GP5, GPIHBP1, GRB2, GRIA1, GRIA2, GRIP1, GSK3B, GSTP1, GTF2E1, GTF2F1, GZMB, H2BC12L, H3-3B, H4C1, H4C6, HCK, HDAC1, HDAC4, HDAC6, HDLBP, HELZ2, HERC5, HGF, HIP1R, HIRA, HK1, HK2, HLA-A, HLA-B, HLA-C, HLA-DPA1, HLA-DPB1, HLA-DRB1, HLA-G, HMGA2, HMMR, HNRNPA1, HNRNPH1, HNRNPH2, HNRNPK, HP, HPSE, HRAS, HRG, HSF1, HSP90AA1, HSP90AB1, HSP90B1, HSPA4, HSPA8, HSPG2, HTT, HUWE1, ICAM1, IDH1, IDH2, IDO1, IFI27, IFIH1, IFIT2, IFIT3, IFIT5, IFITM3, IFNA17, IFNAR1, IFNAR2, IFNG, IFNW1, IGF2, IGF2R, IL13, IL1B, IL6, IL7R, ILK, IMP3, INHA, INHBE, INS, IQGAP1, IRF1, IRF2, IRF3, IRF4, IRF6, IRF7, IRF8, IRS1, ISG15, ITCH, ITGA1, ITGA11, ITGA2, ITGA3, ITGA4, ITGA5, ITGA6, ITGA8, ITGAV, ITGAX, ITGB1, ITGB2, ITGB3, ITGB5, ITPR3, ITSN1, ITSN2, JAK1, JUN, JUP, KARS1, KAT5, KDR, KHDRBS1, KHSRP, KIF11, KIT, KLF5, KNG1, KPNB1, KRAS, KRT19, KRT5, KTN1, LAMA2, LAP3, LCAT, LCN2, LDB3, LDHA, LDHAL6B, LDHB, LDLR, LEF1, LETM1, LGALS3, LIMK1, LIPC, LPA, LPL, LRP2, LRPAP1, LRRC7, LRRK2, LYN, M6PR, MAGT1, MAP1B, MAP2K4, MAP3K7, MAPK1, MAPK10, MAPK14, MAPK3, MAPK8, MAPRE3, MCF2, ME1, MEN1, MGLL, MLEC, MME, MMP1, MMP13, MMP9, MPO, MRPL1, MRPL13, MRPL2, MRTFA, MSN, MT-CO2, MT-CO3, MT-ND1, MUSK, MX1, MX2, MYBPC1, MYBPH, MYC, MYD88, MYH10, MYH11, MYH7B, MYH9, MYL1, MYL10, MYL11, MYL2, MYL4, MYL6, MYL7, MYL9, MYLIP, MYLK, MYO1C, MYO1F, MYO5A, MYO6, MYOCD, MYOF, MYOG, MYOM2, NCAM1, NCBP1, NCKAP1L, NCSTN, NEDD4, NEDD8, NFKB1, NGF, NGFR, NIT2, NME1, NME1-NME2, NODAL, NOS2, NOS3, NOTCH1, NOTCH4, NPC2, NPSR1, NR0B2, NR1H4, NR4A1, NT5E, NTRK1, NUCLEOLIN, NUMB, OAS1, OASL, OCRL, OLA1, ORM1, ORM2, OS9, OXA1L, P4HB, PA2G4, PAFAH1B1, PAK1, PAK2, PAK3, PARD6A, PARK7, PARP14, PCSK9, PDCD4, PDE6D, PDGFRA, PDGFRB, PDK4, PECAM1, PEX11A, PEX5, PGLYRP1, PGM1, PGM3, PGM5, PGRMC1, PIK3C2A, PIK3CA, PIK3R1, PIN1, PIP4K2A, PIP4K2C, PKM, PLAUR, PLCG1, PLEC, PLG, PLIN2, PLOD3, PLS3, PML, PNLIP, PNPLA2, POLE, POLE4, POLR2A, POLR2E, PPARA, PPARGC1A, PPBP, PPIL3, PPP1CA, PPP1CB, PPP1CC, PPP1R12A, PPWD1, PRCP, PRKACB, PRKCZ, PRKN, PRMT5, PRPF40A, PSMA1, PSMA7, PSMB2, PSMB8, PSMC2, PSMD1, PSMD14, PTBP1, PTEN, PTGES3, PTGS1, PTGS2, PTK2, PTK2B, PTPN2, PTPN6, PTPRC, PUF60, PXN, PYCR1, PYGB, QSOX1, RAB27A, RAB3B, RAB44, RAB5C, RAB7A, RABGEF1, RAC1, RAC2, RACK1, RAN, RANGAP1, RAP1B, RASSF5, RBBP6, RBM8A, RCN1, RELA, RETN, REXO4, RFC5, RHOA, RHOB, RHOC, RHOF, RHOJ, RHOQ, RHOU, RIGI, RNASEL, RNASET2, RND1, RND3, RNF213, ROCK1, ROCK2, RPA2, RPL15, RPL24, RPL26, RPL37A, RPL4, RPL8, RPN1, RPN2, RPS17, RPS18, RPS19, RPS27, RPS27A, RPS3, RPS6KB1, RRP9, RSAD2, RSL24D1, RUNX2, S100A4, SAMHD1, SCCPDH, SDC1, SDC4, SEC61G, SELL, SEMA4D, SERPINB3, SERPINE1, SF1, SH3GL2, SHB, SIRT1, SLBP, SLC27A2, SLC2A8, SLC7A11, SLC9A3, SMAD4, SMARCC1, SMC2, SMC4, SMN2, SMS, SMTN, SMURF1, SNAI1, SNAI2, SNAP25, SNAP91, SNRNP70, SNW1, SNX1, SNX2, SNX3, SNX5, SNX9, SOCS1, SOCS3, SOD1, SORBS1, SORL1, SOX2, SP1, SP100, SPHK1, SPTAN1, SQLE, SRC, SRSF11, SRSF2, SRSF9, STAT1, STAT2, STAT3, STAT4, STIP1, STRAP, STUB1, SUMO1, SYMPK, SYT1, TAB2, TACR1, TALDO1, TBX21, TCP1, TF, TFRC, TGFB1, TGFB2, TGFB3, TGFBR2, TGFBRAP1, THY1, TIAM1, TIMP1, TIMP2, TJP1, TKTL1, TLN1, TLR3, TLR4, TNF, TNNI3, TNS1, TOLLIP, TP53, TP53BP1, TPI1, TPM1, TPM4, TRAF3, TRAIP, TRIM2, TRIM21, TRIM24, TRIM25, TRIM63, TSG101, TSN, TST, TUBB6, TXNRD1, TYMS, TYRP1, UBA1, UBA52, UBA6, UBA7, UBAC1, UBB, UBC, UBE2A, UBE3A, UBE3C, UBQLN2, UBR4, UCP1, UNC45A, USH2A, USP10, USP14, USP18, USP2, USP21, USP5, USP9X, UTRN, VAMP8, VCL, VEGFA, VHL, VIM, VLDLR, VNN1, VPS29, VPS35, VTI1B, VTN, WAS, WASL, WDR3, WDR48, WDR5, WDTC1, WNT5A, WWP1, XPC, YBX1, YME1L1, YWHAQ, ZYX

Column: jci-134-170953-s120.xlsx-3D_ROC_cutoff-Gene
Genes (159): ABCA1, ABI3BP, ACSL4, ACTN2, ADM, AGPS, AKR1B1, ANK2, ANXA1, ANXA5, BCAT1, BCL2A1, BDNF, BIN1, BMP2, CALD1, CAV1, CCDC88A, CCL2, CCL20, CDH2, CDKN2A, CMPK2, CNN3, COL1A1, COL1A2, COL3A1, COL6A1, CSF3, CSPG4, CTSA, CTSC, CXCL10, CXCL2, CXCL3, CXCL8, DAB2, DCN, DDX60, DPP4, EGFR, EPAS1, F2R, F3, FABP5, FAP, FBN1, FGF2, FGFR1, FLNC, FN1, FOSL1, FSCN1, FST, FSTL1, FYN, GJA1, GK, GNAI1, GNB4, GNG11, GPNMB, GPX1, GREM1, GSTP1, HELZ2, HERC5, HLA-B, HMGA2, HSPA5, HSPA6, ICAM1, IFIH1, IFIT2, IFIT3, IFIT5, IGF2BP1, IGF2R, IL15, IL1B, IL6, IL7R, INA, ITGA1, ITGA4, LAMA1, LAMB1, LDHB, LGALS3BP, LIF, LIPA, LOX, LOXL2, LPAR1, LUM, MAP1B, MAP3K5, MGLL, MME, MMP1, MMP14, MMP2, MMP3, MRAS, MSN, MYL9, NAMPT, NEFL, NEFM, NID1, NKX3-1, NRG1, NT5E, OAS1, PARP14, PARP9, PHGDH, PLS3, PNPLA3, PRNP, PSAT1, PSMB8, PSMB9, PTGS2, RAC2, RALA, RCN1, RIGI, RIN1, RND3, RSAD2, SERPINB2, SERPINE1, SERPINE2, SGCE, SLC2A3, SLC7A11, SNCA, SNX9, SOD2, SP100, SPARC, SRGN, SUN2, TFPI2, THBD, THY1, TLN1, TNFAIP6, TWIST1, TWIST2, UBE2L6, UCHL1, USP18, VCAN, VEGFA, VEGFC, VIM, WNT5A

Column: jci-134-170953-s121.xlsx-76-Figure_3B_Overlapping_genes_in_venn_diagram
Genes (17): ACTN1, ANXA2, ATXN2, CALM2, CD44, CD55, DNMT1, DTX3L, IFI27, ISG15, LCN2, LDLR, NPC2, PLCG1, PSMD1, TXNRD1, TYRP1

Column: jci-134-170953-s121.xlsx-76-Unnamed_4
Genes (59): ABCE1, ACSL3, AHCY, ARL2, BST2, CARM1, CD59, CLIP2, CNN2, COPB1, CPT1C, CUL1, CYCS, DDOST, DHX9, EEA1, EEF1G, EIF2AK2, EIF3M, GAR1, GBE1, GBF1, GNL3, H4C6, HK1, HK2, ILK, INHBE, ITPR3, KHSRP, KPNB1, LDHA, LETM1, MT-CO2, MYH9, MYL6, MYOF, OASL, PGM3, RAB7A, RAC1, RAP1B, REXO4, ROCK1, RPN1, RPN2, RUNX2, SMC2, SMC4, STAT1, SUMO1, SYMPK, TSN, UBA6, UBQLN2, USP9X, VPS35, WDR3, ZYX

Column: jci-134-170953-s121.xlsx-159-Figure_3B_Overlapping_genes_in_venn_diagram
Genes (32): ANXA1, CAV1, CCDC88A, COL3A1, CSF3, CXCL10, FSTL1, GPNMB, HELZ2, HMGA2, IFIH1, IFIT3, IFIT5, INA, LGALS3BP, MAP1B, MGLL, NT5E, OAS1, PARP14, PARP9, PSMB8, PSMB9, PTGS2, RCN1, RIGI, RND3, SP100, TFPI2, UBE2L6, UCHL1, VEGFA

Column: jci-134-170953-s121.xlsx-159-Unnamed_4
Genes (127): ABCA1, ABI3BP, ACSL4, ACTN2, ADM, AGPS, AKR1B1, ANK2, ANXA5, BCAT1, BCL2A1, BDNF, BIN1, BMP2, CALD1, CCL2, CCL20, CDH2, CDKN2A, CMPK2, CNN3, COL1A1, COL1A2, COL6A1, CSPG4, CTSA, CTSC, CXCL2, CXCL3, CXCL8, DAB2, DCN, DDX60, DPP4, EGFR, EPAS1, F2R, F3, FABP5, FAP, FBN1, FGF2, FGFR1, FLNC, FN1, FOSL1, FSCN1, FST, FYN, GJA1, GK, GNAI1, GNB4, GNG11, GPX1, GREM1, GSTP1, HERC5, HLA-B, HSPA5, HSPA6, ICAM1, IFIH1, IFIT2, IGF2BP1, IGF2R, IL15, IL1B, IL6, IL7R, ITGA1, ITGA4, LAMA1, LAMB1, LDHB, LIF, LIPA, LOX, LOXL2, LPAR1, LUM, MAP3K5, MME, MMP1, MMP14, MMP2, MMP3, MRAS, MSN, MYL9, NAMPT, NEFL, NEFM, NID1, NKX3-1, PHGDH, PLS3, PNPLA3, PRNP, PSAT1, RAC2, RALA, RIN1, RSAD2, SERPINB2, SERPINE1, SERPINE2, SGCE, SLC2A3, SLC7A11, SNCA, SNX9, SOD2, SPARC, SRGN, SUN2, THBD, THY1, TLN1, TNFAIP6, TWIST1, TWIST2, USP18, VCAN, VEGFC, VIM, WNT5A

Column: jci-134-170953-s123.xlsx-intensity-Unnamed_0
Genes (303): ABCD2, ABCE1, ABI3BP, ACAT1, ACOT9, ACSL3, ACSL4, ACTN1, AFP, AGPS, AGR2, AHCY, AHSG, AKAP8, ANXA1, ANXA2, ANXA5, ANXA6, APOL2, ARL2, ASCC3, ASPH, ATXN2, BAX, BAZ1B, BCAS1, BCAT1, BCCIP, BIN1, BMS1, BZW1, C6orf58, CALD1, CARM1, CASP4, CAV1, CAVIN1, CBX5, CCN1, CD44, CD55, CD59, CDK17, CEBPZ, CFDP1, CKAP4, CKAP5, CLIP2, CMC1, CMPK2, CMTR1, CNN2, CNN3, COPB1, COTL1, CPT1C, CRIP2, CSE1L, CSN2, CSPG4, CSTF3, CTSA, CUL1, CYCS, DAB2, DDOST, DDX21, DDX28, DHRS2, DHRS7, DHX29, DHX9, DIS3, DNMT1, DOCK7, DPP4, DPP9, EBNA1BP2, ECI2, EEA1, EEF1B2, EEF1G, EEF2, EFHD2, EGFR, EGLN1, EHD1, EHD2, EIF3D, EIF3E, EIF3M, ELMO2, EMG1, EPDR1, ERAP1, ERO1A, EVL, FABP5, FBN1, FGF2, FHL2, FLNC, FOSL1, FSCN1, FST, FSTL1, FTO, GAR1, GBF1, GFPT1, GGCT, GHITM, GNE, GNL3, GSTO1, GSTP1, HABP4, HAT1, HK1, HK2, HM13, HMGA1, HMGA2, HMGN1, HMGN2, HNRNPD, HSPA5, HSPB1, ICAM1, IGF2R, IKBIP, IL1B, ILK, IPO5, IPO7, IPO9, ISOC1, ITIH2, ITPR3, KHSRP, KPNB1, KRI1, KRT8, KYNU, LDHA, LDHB, LDLR, LETM1, LIMA1, LIMS1, LIMS3, LMAN1, LUM, LYAR, MAP1B, MAP1S, MAP3K20, MAPT, MATR3, MCFD2, MGLL, MMP1, MMP14, MMP3, MT-CO2, MYDGF, MYH9, MYL6, MYL9, MYO1B, MYO1E, MYOF, NAA15, NAMPT, NASP, NCEH1, NDRG3, NEFL, NEFM, NIBAN1, NOC3L, NOL6, NOL8, NOL9, NOP14, NPC1, NPC2, NRCAM, NRDC, NSRP1, NUCKS1, NUP85, NUP93, P3H1, PABPC4, PALM2AKAP2, PARD6B, PARP1, PDCD11, PDCD5, PDIA3, PDS5A, PGM3, PHF6, PHGDH, PIGT, PIMREG, PIR, PLCG1, PLIN3, PLOD1, PLOD2, PPIC, PPM1F, PRDX2, PRKDC, PSMD1, PSMD2, PSMD5, PWP2, QSOX2, RAB7A, RAC1, RAC2, RALA, RAP1B, RBP2, RCN1, RCN3, RDH11, REXO4, RHEB, RIN1, RND3, ROCK1, RPA1, RPN1, RPN2, RRBP1, RTN4, RWDD4, SACM1L, SEC62, SERPINB2, SERPINE1, SF3B1, SFXN3, SGTA, SMC2, SMC4, SNX21, SNX9, SPCS2, SRP72, SRPRB, STAG2, SUGP2, SUMO1, SUN2, SYMPK, SYNC, SYTL2, TECR, TFAM, TFF1, TFPI2, THOP1, TIMM44, TLN1, TMA16, TMX1, TMX3, TOMM34, TPD52L1, TPM1, TPR, TPX2, TRIP10, TRIP12, TSN, TXNRD1, TYRP1, UBA6, UBQLN2, UCHL1, UGDH, UPP1, USO1, USP9X, VAC14, VAT1, VCL, VPS35, WDFY1, WDR3, WDR36, WDR43, XAB2, XRCC5, YAP1, ZFP91, ZFR, ZYX

Column: jci-134-170953-s123.xlsx-Analysis_2_sorted-UP_in_Co_culture
Genes (275): ABCD2, ABCE1, ABI3BP, ACAT1, ACOT9, ACSL3, ACSL4, ACTN1, AGPS, AHCY, AKAP8, ANXA1, ANXA2, ANXA5, ANXA6, APOL2, ARL2, ASCC3, ASPH, ATXN2, BAX, BAZ1B, BCAT1, BCCIP, BIN1, BMS1, BZW1, C6orf58, CALD1, CARM1, CASP4, CAV1, CAVIN1, CCN1, CD44, CD55, CD59, CDK17, CEBPZ, CKAP4, CKAP5, CLIP2, CMC1, CMPK2, CMTR1, CNN2, CNN3, COPB1, COTL1, CPT1C, CSE1L, CSN2, CSPG4, CSTF3, CTSA, CUL1, CYCS, DAB2, DDOST, DDX21, DDX28, DHRS2, DHRS7, DHX29, DHX9, DIS3, DNMT1, DOCK7, DPP4, DPP9, EBNA1BP2, ECI2, EEA1, EEF1B2, EEF1G, EEF2, EFHD2, EGFR, EGLN1, EHD1, EHD2, EIF3D, EIF3E, EIF3M, ELMO2, EMG1, EPDR1, ERAP1, ERO1A, FABP5, FBN1, FGF2, FHL2, FLNC, FOSL1, FSCN1, FST, FSTL1, FTO, GAR1, GBF1, GFPT1, GHITM, GNE, GNL3, GSTO1, GSTP1, HABP4, HAT1, HK1, HK2, HM13, HMGA1, HMGA2, HNRNPD, HSPA5, ICAM1, IGF2R, IKBIP, IL1B, ILK, IPO5, IPO7, IPO9, ITPR3, KHSRP, KPNB1, KRI1, KYNU, LDHA, LDHB, LDLR, LETM1, LIMA1, LIMS1, LIMS3, LMAN1, LYAR, MAP1B, MAP1S, MAP3K20, MATR3, MCFD2, MGLL, MMP1, MMP14, MMP3, MT-CO2, MYDGF, MYH9, MYL6, MYL9, MYO1B, MYO1E, MYOF, NAA15, NAMPT, NASP, NCEH1, NDRG3, NEFL, NEFM, NIBAN1, NOC3L, NOL6, NOL8, NOL9, NOP14, NPC1, NPC2, NRDC, NSRP1, NUP85, NUP93, P3H1, PABPC4, PALM2AKAP2, PARP1, PDCD11, PDCD5, PDIA3, PDS5A, PGM3, PHF6, PHGDH, PIGT, PIMREG, PLCG1, PLIN3, PLOD1, PLOD2, PPM1F, PRKDC, PSMD1, PSMD2, PSMD5, PWP2, QSOX2, RAB7A, RAC1, RAC2, RALA, RAP1B, RBP2, RCN1, RCN3, RDH11, REXO4, RHEB, RIN1, RND3, ROCK1, RPA1, RPN1, RPN2, RRBP1, RTN4, RWDD4, SACM1L, SEC62, SERPINB2, SERPINE1, SF3B1, SFXN3, SGTA, SMC2, SMC4, SNX21, SNX9, SPCS2, SRP72, SRPRB, STAG2, SUGP2, SUMO1, SUN2, SYMPK, SYNC, TECR, TFAM, TFPI2, THOP1, TIMM44, TLN1, TMA16, TMX1, TMX3, TOMM34, TPR, TPX2, TRIP10, TRIP12, TSN, TXNRD1, TYRP1, UBA6, UBQLN2, UCHL1, UPP1, USO1, USP9X, VAC14, VAT1, VCL, VPS35, WDFY1, WDR3, WDR36, WDR43, XAB2, XRCC5, YAP1, ZFP91, ZFR, ZYX

Column: jci-134-170953-s123.xlsx-STRING_mapping_up_coculture-queryItem
Genes (274): ABCD2, ABCE1, ABI3BP, ACAT1, ACOT9, ACSL3, ACSL4, ACTN1, AGPS, AHCY, AKAP8, ANXA1, ANXA2, ANXA5, ANXA6, APOL2, ARL2, ASCC3, ASPH, ATXN2, BAX, BAZ1B, BCAT1, BCCIP, BIN1, BMS1, BZW1, C6orf58, CALD1, CARM1, CASP4, CAV1, CAVIN1, CCN1, CD44, CD55, CD59, CDK17, CEBPZ, CKAP4, CKAP5, CLIP2, CMC1, CMPK2, CMTR1, CNN2, CNN3, COPB1, COTL1, CPT1C, CSE1L, CSN2, CSPG4, CSTF3, CTSA, CUL1, CYCS, DAB2, DDOST, DDX21, DDX28, DHRS2, DHRS7, DHX29, DHX9, DIS3, DNMT1, DOCK7, DPP4, DPP9, EBNA1BP2, ECI2, EEA1, EEF1B2, EEF1G, EEF2, EFHD2, EGFR, EGLN1, EHD1, EHD2, EIF3D, EIF3E, EIF3M, ELMO2, EMG1, EPDR1, ERAP1, ERO1A, FABP5, FBN1, FGF2, FHL2, FLNC, FOSL1, FSCN1, FST, FSTL1, FTO, GAR1, GBF1, GFPT1, GHITM, GNE, GNL3, GSTO1, GSTP1, HABP4, HAT1, HK1, HK2, HM13, HMGA1, HMGA2, HNRNPD, HSPA5, ICAM1, IGF2R, IKBIP, IL1B, ILK, IPO5, IPO7, IPO9, ITPR3, KHSRP, KPNB1, KRI1, KYNU, LDHA, LDHB, LDLR, LETM1, LIMA1, LIMS1, LIMS3, LMAN1, LYAR, MAP1B, MAP1S, MAP3K20, MATR3, MCFD2, MGLL, MMP1, MMP14, MMP3, MT-CO2, MYDGF, MYH9, MYL6, MYL9, MYO1B, MYO1E, MYOF, NAA15, NAMPT, NASP, NCEH1, NDRG3, NEFL, NEFM, NIBAN1, NOC3L, NOL6, NOL8, NOL9, NOP14, NPC1, NPC2, NRDC, NSRP1, NUP85, NUP93, P3H1, PABPC4, PALM2AKAP2, PARP1, PDCD11, PDCD5, PDIA3, PDS5A, PGM3, PHF6, PHGDH, PIGT, PIMREG, PLCG1, PLIN3, PLOD1, PLOD2, PPM1F, PRKDC, PSMD1, PSMD2, PSMD5, PWP2, QSOX2, RAB7A, RAC1, RAC2, RALA, RAP1B, RBP2, RCN1, RCN3, RDH11, REXO4, RHEB, RIN1, RND3, ROCK1, RPA1, RPN1, RPN2, RRBP1, RTN4, RWDD4, SACM1L, SEC62, SERPINB2, SERPINE1, SF3B1, SFXN3, SGTA, SMC2, SMC4, SNX21, SNX9, SPCS2, SRP72, SRPRB, STAG2, SUGP2, SUMO1, SUN2, SYMPK, SYNC, TECR, TFAM, TFPI2, THOP1, TIMM44, TLN1, TMA16, TMX1, TMX3, TOMM34, TPR, TPX2, TRIP10, TRIP12, TSN, TXNRD1, TYRP1, UBA6, UBQLN2, UCHL1, UPP1, USO1, USP9X, VAC14, VAT1, VPS35, WDFY1, WDR3, WDR36, WDR43, XAB2, XRCC5, YAP1, ZFP91, ZFR, ZYX

Column: jci-134-170953-s123.xlsx-STRING_mapping_down_coculture-queryItem
Genes (28): AFP, AGR2, AHSG, BCAS1, CBX5, CFDP1, CRIP2, EVL, GGCT, HMGN1, HMGN2, HSPB1, ISOC1, ITIH2, KRT8, LUM, MAPT, NRCAM, NUCKS1, PARD6B, PIR, PPIC, PRDX2, SYTL2, TFF1, TPD52L1, TPM1, UGDH
